Paper: PMC7670078
Gene lists read by software from the paper's tables and supplementary files (Rummagene). Names were converted to human gene symbols, whatever the organism studied; row order is not kept.

Column: Table_2.docx-0-Gene_Name
Caption: Nano-Plotter-NP2.1 non-contact arrayer (GeSim, Radeberg, Germany). After incubating with pre-validated primary antibodies (1:500; See **Supplementary Table S2**)  Antibodies and fixation conditions used in immunofluorescence  Click here for additional data file
Genes (52): AKT1, AKT3, AURKA, BAX, BCL2, BCL2L1, BCL2L11, CASP3, CASP7, CD24, CD44, CDH1, CDH2, CLDN3, CLDN4, CLDN7, EPCAM, FN1, FOXC2, FOXM1, FOXO3, IGF1R, IRS1, KRT7, LCK, MAPK1, MAPK10, MAPK3, MAPK8, MCL1, MMP9, NBN, NFKBIA, OCLN, PHB1, PRKAA2, PTEN, PTK2, RB1, RELA, ROCK1, RPS6, RPS6KB1, SMAD1, SMAD2, SMAD3, SNAI1, SNAI2, SRC, TP53, TWIST1, XIAP

Column: Table_3.docx-0-Protein_Name
Caption: segments, prior to being fixed in different fixatives specific for immunofluorescence and TUNEL assays (**Supplementary Table S3**)  Antibodies used in reverse-phase protein arrays (RPPA)  Click here for additional data file
Genes (5): AIFM1, ATG5, BECN1, MT-CO1, RIPK3

Column: Table_3.docx-0-Gene_Name
Genes (7): AIFM1, ATG5, BECN1, CASP3, MLKL, MT-CO1, RIPK3
